Paper: PMC8670410
Gene lists read by software from the paper's tables and supplementary files (Rummagene). Names were converted to human gene symbols, whatever the organism studied; row order is not kept.

Column: v1.xml-Table_2-Gene_name
Genes (14): ALDH3A1 GSS PRDX6 AKR1A1 GPX1 PRDX1 GSTM2 ADH5 ADH1C PRDX5 GPX2 LCN15 ADH7 GSTA3

Column: v1.xml-Table_4-Gene_name
Genes (16): LCN1 GSTO1 GPX2 GPX1 GSTM2 ADH7 ALDH1A1 ADH1C PRDX1 GSTA1 ALDH3A1 GSS TXN LCN15 AKR1A1 GSTA3

Column: v1.xml-Table_6-Gene_name
Genes (12): GSTA2 GSTP1 ADH1C AKR1A1 ALDH1A1 GSTO1 ADH7 PRDX6 ALDH3A1 TXN GSTA1 PRDX5
